Paper: PMC8906647
Source: Rummagene, which extracts columns of genes from supplementary tables. Genes are given as human symbols even where the study used another organism, and not in the table's order.

Column: pbio.3001547.s015.xlsx-Table_S15_-_GlycA-S15_Table_Mendelian_randomization_estimates_of_drug_targets_on_glycoprotein_acetyls; pbio.3001547.s002.xlsx-Table_S2_-_CAD_and_T2D_results-S2_Table_Mendelian_randomization_estimates_on_risk_of_coronary_artery_disease_and_type_2_diabetes; pbio.3001547.s016.xlsx-Table_S16_-_CRP-S16_Table_Mendelian_randomization_estimates_of_drug_targets_on_c-reactive_protein_levels; pbio.3001547.s003.xlsx-Table_S3_-_Lipid_traits-S3_Table_Mendelian_randomization_estimates_on_lipoprotein_lipid_traits; pbio.3001547.s001.xlsx-Table_S1_-_Targets-S1_Table_Instrumental_variables_for_drug_targets_in_this_study
Caption: **S15 Table**  Mendelian randomisation estimates of drug targets on glycoprotein acetyls.(XLSX)  Click here for additional data file
Genes (8): ANGPTL4 ANGPTL3 APOC3 NPC1L1 LPL CETP HMGCR PCSK9
